Paper: PMC4890500
Source: Rummagene, which extracts columns of genes from supplementary tables. Genes are given as human symbols even where the study used another organism, and not in the table's order.

Column: 13293_2016_81_MOESM1_ESM.docx-0-Gene; 13293_2016_81_MOESM3_ESM.xlsx-Gene_Reference_Information-Unnamed_0
Genes (6): AMH, AMHR2, AR, CYP19A1, SHBG, SRD5A2

Column: 13293_2016_81_MOESM3_ESM.xlsx-Nonsynonymous_AA_Substitutions-Gene
Genes (5): AMH, AMHR2, AR, CYP19A1, SRD5A2
